Paper: PMC6304357
Source: Rummagene, which extracts columns of genes from supplementary tables. Genes are given as human symbols even where the study used another organism, and not in the table's order.

Column: Table_1.xlsx-Table_S1-Unnamed_1
Caption: cumulated known physical interaction partners for GRK5 are detailed in the annotated Supplementary Table **S1**  Click here for additional data file
Genes (181): ABCF1, ABI3BP, ACIN1, ADRB2, AFF4, AGTR1, AKT2, ALYREF, ANKFY1, AP2A1, AP2A2, AP3B1, AP3D1, AP3M1, AP3M2, ARF1, ARF4, ARRB1, AVPR1A, AVPR1B, AVPR2, BAZ1A, BCLAF1, BCR, BDKRB2, BMS1, C1QBP, CABP1, CALM1, CALR, CAND2, CAV1, CDC37, CFL1, CHRM2, CHUK, CKAP5, CLIC1, COPS2, COPS4, COPS7A, CTDP1, CUL4A, CUL4B, CWC22, DAXX, DCAF5, DDB1, DDB2, DDX21, DHX15, DHX30, DHX9, DLGAP2, DLST, DOCK4, EEF1A1, EEF2, EFTUD2, EIF2S3, EIF3A, EIF4A3, FAM120A, FMNL2, FRYL, FTSJ3, GEMIN4, GINS4, GIT1, GLG1, GOT1L1, GRK5, GRK6, GRWD1, GYS1, HADHB, HDAC6, HNRNPU, HSP90AA1, HSP90AB1, HSPA4, HTR4, ILF3, JUP, KANK1, KANK2, KCMF1, KCTD5, KPNB1, LARP1, LRPPRC, LYAR, LYZ, MADD, MAEA, MAP4, MAP4K4, MAT2A, MMS19, MOV10, MRPS27, MRTO4, MTREX, MYBBP1A, MYCN, MYH10, MYH9, MYO1C, MYO9B, NAF1, NAT10, NCBP1, NFIB, NFKBIA, NOLC1, NR2F1, NUCLEOLIN, NXF1, OLA1, OTUD4, PIP, PIP4K2A, PNN, PNPLA6, PPFIBP1, PPIG, PPP2R2A, PPP6R3, PRKDC, PSMC1, PSMC2, PSMC6, PSMD11, PSMD2, RAB11FIP5, RANBP9, RBMS1, RBX1, RCVRN, RHO, RPL3, RPL4, RUVBL1, SAP18, SIN3A, SKP1, SMARCA1, SNCA, SNCB, SNCG, SPATA31A7, SPIN1, SPIN3, SPTAN1, SPTBN1, SRPK1, SRRM1, SRRM2, SRSF1, STK38, TAB1, TACR1, TBL2, TBXA2R, TCOF1, TIPE1, TOR4A, TUFM, U2SURP, UBE2O, UBTF, USP15, USP47, USP9X, WDR12, WDR82, XRCC5, YWHAB, YWHAG, YWHAQ, YWHAZ
